Gene lists read by software from the paper's tables and supplementary files (Rummagene). Names were converted to human gene symbols, whatever the organism studied; row order is not kept.

Genes (310): RAD54B ECT2 REXO1 LIN9 NTHL1 OBI1 CD63 TOPBP1 FANCG DSC2 PITX1 DHRS3 SNAPC1 SUCO CPA4 SELENBP1 NSD3 TGM2 IL6 CDC42EP1 CSGALNACT1 KLF4 IDS GPX4 IDUA SERPINE2 PARP2 BRCA1 CENPO MRC2 CDK4 SEMA3D GSN PHYH ESCO2 ZER1 GPRIN1 TMEM63B UBE2T CKAP2L GPRC5C IQGAP3 NUSAP1 RACGAP1 SAMD9 ELF1 FGG ELAPOR2 SIAE FUCA1 EXO1 PRC1 VEZF1 SAMD1 TIPIN JADE3 KIF20B MIMS2 DHCR7 LRP1 RMI2 KIF23 METAP2 SUV39H1 TPRG1L RIF1 TMT1B RMI1 ORC6 HOGA1 HIRIP3 CHPF2 TM7SF3 ITGA3 CENPN FBN2 SPINDOC ETV4 LIPA BRAF PHF23 SRPX2 SPIN4 TOM1 PLK1 ABCA8 MAZ CHAF1B CES2 ZMAT3 SPDL1 ZNF644 TP53I3 MFGE8 MR1 VTN HLTF LAMB3 MAFG IL1A L3MBTL3 ZWINT HKDC1 NCAPD2 POLE2 GSTM2 CENPI WDR76 GM2A CENPQ KIF2C RAD51AP1 ZNF706 RDH10 OASL CYP2S1 PPP6R2 CFH SFXN5 TFAP4 NSD2 ACSS3 MAP9 EPM2AIP1 CEP43 SEMA3B ALDH3A1 MASTL NCAPG2 DCAF5 USP42 GRN MYBL2 FAT1 PAPPA ALAD KIF22 TPX2 CEBPB FBN1 CENPH NR2C2 CTDSPL2 KCTD3 PRELID3B KIFC1 SLC29A3 ATAD2 APOBEC3B CDKN1B NUF2 RRM2B SKA3 TRIM22 PRIM2 TOM1L2 KIF14 NPAT C3 KAT8 HASPIN DNMT1 HJURP H1-10 RNF169 SNAP25 MKI67 ARSA ABCC5 CIT PAIP2 GBA2 DPP7 APOE SLC5A3 NCAPG H1-2 CETN3 AGPAT4 SLFN5 TNFSF9 GAA SKA1 SLC16A4 C5orf24 CDC45 SCPEP1 CENPU GFOD1 FN1 SPC24 ATRNL1 CDCA5 WBP4 PTGS2 ROBO1 PLIN2 CDCA8 CCNB2 TAF9B CTSD MAPDA ATAD5 GMPR2 ITPR1 COL12A1 QSER1 TTK SDSL MAFF TBC1D31 TOP3A ACSF2 KIF20A MUC13 ARL4D MRGBP PNPLA2 PAX6 KIF4A ATP5IF1 GPATCH2 FDXR FAM111B ITGB3BP FANCD2 MTO1 OLFML2A COL4A5 MLYCD SPAG5 HELLS COXFA4L3 NCOR1 PSAP RAC2 PON3 CLIC3 CLN8 TIGAR HGSNAT UHRF1 PKMYT1 AURKB OPLAH LAMB1 LAMA1 SETD2 GALNT5 ZFTRAF1 POLE MND1 GDF15 GPX1 TRIB3 ISG15 TP53 CBX4 JADE1 CDKN1A C2CD3 CHAF1A SLC16A6 STOM SP1 SLC18B1 UBL3 AMD1 FANCI PNMA1 CCND3 CBX2 H1-3 LAMC1 LIN54 HMOX1 GPAM TIMELESS FIGNL1 MIS18BP1 CEP55 SLC12A6 ODF2 SINHCAF ACSL5 IGFBP3 PHF19 SLC29A1 ANKRD11 NKX3-1 DGKA MMS22L THAP4 CRELD1 BKGD DDIT4 ADNP2 NCAPH SLC1A4 CDCA2 MTCL2 POLK DDB2 BARD1 CENPT CYSRT1 CPNE4 P2RX4 ABCB11 PLTP
Column: MOL2-16-1365-s001.xlsx-Sheet1-Gene_names
Caption: which increased for 170 proteins, and decreased for 147 proteins (Fig. 2A and Table **S2**)  Table S2. Proteins with changed expression levels following irradiation in senescent NCI‐H640 cells  Click here for additional data file

Genes (97): TNFRSF10A CASP10 BBC3 BCL2L1 MTOR TNFRSF10D PIK3R4 TNFAIP3 CDKN1A BIRC2 ATG9A CRADD MAPK1 TRAF5 BOK ATG3 PARP1 BIRC3 ULK1 BNIP3L GABARAPL2 RPTOR BAK1 RIPK3 ATG4B PMAIP1 TICAM1 ULK2 PIDD1 ATG14 TSC1 TSC2 ATG5 DIABLO HTRA2 ATG12 BECN1 RB1CC1 BAX STUB1 TP53 ATG13 CASP6 TNFRSF1A FAS FADD CASP9 BIRC7 DAPK1 DAP BAD BCL2 NAIP PIK3C3 AMBRA1 BLK DAPK3 ZBP1 AIFM1 CASP8 BIRC5 BIRC6 CDKN2A WIPI2 CASP3 ATG101 RIPK1 UVRAG MCL1 TRAF2 CASP7 BNIP3 GABARAP TNFRSF10C CFLAR RHEB MAP3K7 CCND1 TRADD ATG7 ATG4A CASP2 TNFRSF10B BCL2L2 BMF HRK TAB2 GABARAPL1 BCL2A1 WIPI1 BID ATG10 APAF1 DAPK2 MLKL MAP1LC3B XIAP
Column: MOL2-16-1365-s007.xlsx-siRNA_screen-Unnamed_1
Caption: in CTG levels, normalized to nontargeting siRNA control, across the PCD library (see Table **S3**)  Table S3. Results of PCD siRNA library screen  Click here for additional data file

Genes (48): NBEAL2 CENPH GFOD1 ARG1 MAP2K7 SMIM13 LIX1L SYNJ1 STEAP2 ANKIB1 ZNRF2 SIPA1 ELF1 C19orf25 CYP1B1 STK17B FOXJ2 MRC2 TMEM132A PANX1 HIRIP3 ZC2HC1A BRIP1 ZC3H6 RAB39A RAD54B AEBP2 PAIP2 PODXL2 DHCR7 ZNF407 ROBO1 RGPD5 AGPAT4 PRR5L BNIP3L HSBP1 G2E3 MMP16 RNF168 ETV3 CASP2 CAMKK2 SUMO3 BRWD1 RASAL1 AXIN1 QPRT
Column: MOL2-16-1365-s009.xlsx-Sheet1-Gene_names
Caption: inhibition, 12 of which increased in abundance and 39 decreased (Fig. S3B,C and Table **S4**)  Table S4. Proteins with changed expression levels following irradiation with or without Ucf‐101 treatment in senescent NCI‐H640 cells  Click here for additional data file

Genes (54): BIRC3 BIRC2 XIAP TRAF2 CASP7 DAPK3 AIFM1 APAF1 PIDD1 TNFRSF10A RB1CC1 PIK3C3 ULK2 FAS RIPK3 BBC3 ATG4A HRK WIPI2 CASP2 ATG13 BCL2L11 TNFRSF10C MAPK1 GABARAPL1 CDKN2A ATG12 ATG9A CASP9 RIPK1 CDKN1A BIK RHEB BAD TP53 MCL1 MLKL BNIP3 BCL2 ULK1 BOK CASP8 HTRA2 MAP1LC3B TNFRSF1A CASP6 DIABLO BAX DAPK2 BIRC6 BCL2A1 DAPK1 ATG7 TRADD
Column: MOL2-16-1365-s003.xls-Plate_A-Unnamed_3
Caption: transient siRNA transfections, 25 nm siGENOME siRNA pool to HtrA2 (cat# M‐006014‐04; see Table **S1**)  Table S1. The PCD siRNA library  Click here for additional data file

Genes (53): AMBRA1 TSC2 MAP1LC3B CCND1 CASP10 UVRAG RIPK1 DAP ULK1 WIPI1 ATG14 ATG12 BAK1 MTOR TSC1 ZBP1 GABARAPL2 BCL2L1 ATG16L1 ATG101 TNFRSF10D BMF BNIP3L BIRC2 ATG5 ATG3 BIRC7 MCL1 ATG4B TAB2 TICAM1 STUB1 CASP8 RIPK3 PARP1 TP53 BECN1 TNFAIP3 CASP3 BIRC5 PMAIP1 FADD TRAF5 MAP3K7 BID CRADD PIK3R4 RPTOR GABARAP ATG10 BCL2L2 CFLAR TNFRSF10B
Column: MOL2-16-1365-s003.xls-Plate_B-Unnamed_3
Caption: transient siRNA transfections, 25 nm siGENOME siRNA pool to HtrA2 (cat# M‐006014‐04; see Table **S1**)  Table S1. The PCD siRNA library  Click here for additional data file

Paper: PMC8936513
